Gene lists read by software from the paper's tables and supplementary files (Rummagene). Names were converted to human gene symbols, whatever the organism studied; row order is not kept.

Genes (659): AASDHPPT, ABHD14B, ACAD8, ACOT7, ACP1, ACTB, ACTG1, AHCY, AIF1L, AIMP2, AIP, AKR1B1, ALDOA, ALDOC, ALYREF, ANP32B, ANXA1, ANXA4, ANXA5, APRT, ARF4, ARHGDIA, ARHGDIB, ARL8B, ARPC1B, ARPC2, ARPC3, ARPC5, ARPC5L, ATAD1, ATAD3B, ATP5F1C, ATP5F1D, ATP5ME, ATP5MF, ATP5MF-PTCD1, ATP5MG, ATP5MK, ATP5PB, ATP5PD, ATP5PO, B2M, BAG2, BAG4, BCAP31, BCAS2, BID, BRMS1, BST2, BTF3, BUD31, C1orf122, C5AR1, C8orf33, CACYBP, CADPS, CALML5, CAMTA2, CAPRIN1, CAPZA1, CAPZA2, CAPZB, CBFB, CBX3, CCDC88A, CCP110, CCT4, CD3E, CD59, CDC42, CDK5, CDK6, CFAP20, CFL1, CHCHD3, CHCHD6, CHLSN, CHORDC1, CHTOP, CIRBP, CISD1, CLIC1, CLN6, CLTA, CLTB, CMSS1, CNBP, CNN2, CNOT7, CNOT9, CNPY2, COMT, COPS5, COPS8, CORO1A, CORO1C, COTL1, COX5A, COX6C, CROCC, CSRP1, CSTA, CSTB, CTSD, CTSG, CYCS, DAD1, DAZAP1, DBI, DBN1, DCXR, DDX1, DECR2, DENR, DIMT1, DNAJC9, DPM1, DPM3, DSG1, DSP, DSTN, DUT, EBP, ECH1, EDF1, EEF1B2, EEF1D, EEF1G, EFHD1, EFHD2, EIF2S1, EIF3B, EIF3I, EIF3M, EIF4E, EIF4H, EIF6, ELAVL1, ELOC, EMC2, EMD, EMG1, ENO1, ERGIC1, ERH, ERP29, ESD, ETFA, ETHE1, EWSR1, EXOSC1, EXOSC2, EXOSC3, EXOSC4, EXOSC5, EXOSC6, EXOSC7, EXOSC8, FABP5, FAM168A, FAU, FBL, FBXO45, FGFR2, FHL1, FIS1, FN3KRP, FRG1, FRMPD3, FRYL, FUS, GAPDH, GAR1, GCLM, GEMIN7, GIMAP1, GIPC1, GLIPR2, GLYR1, GMFG, GNAI2, GNAI3, GNB1, GNB2, GNB4, GNG10, GNG2, GNG5, GOLGA7, GPX4, GRB2, GRHPR, GRN, GSDMA, GSTK1, GSTP1, GTSF1, H1-10, H1-2, H1-5, H3-7, H4C1, HABP2, HACD3, HAX1, HIGD1A, HMGB2, HMOX2, HNRNPA0, HNRNPA2B1, HNRNPA3, HNRNPAB, HNRNPC, HNRNPDL, HNRNPF, HNRNPH1, HNRNPH3, HNRNPK, HNRNPR, HNRNPU, HNRNPUL1, HPRT1, HRAS, HSD17B10, HSD17B4, HSP90AB1, HSP90B1, HSPA8, HSPA9, HSPD1, HSPE1, IGLL5, IMPA1, IMPDH2, INTS1, ISG15, JAKMIP1, JUP, KCNAB2, KCTD5, KGD4, KHDRBS1, KNSTRN, KPLCE, KPRP, KRAS, KRT18, LAMTOR1, LAMTOR4, LASP1, LCP1, LDHA, LDHB, LGALS7, LIME1, LMOD3, LRRC59, LSM12, LSM14A, LSM2, LYPLAL1, MAGOHB, MAGT1, MANF, MAPRE1, MAT2B, MBLAC2, MBNL1, MCM3, MCRIP2, MDH1, MDH2, MIF, MLEC, MPDU1, MRPL1, MRPL43, MRPS12, MRPS14, MRPS18B, MRPS23, MRPS24, MRPS26, MRPS33, MRPS7, MT-CO2, MTCH2, MTHFD2, MTPN, MTX1, MTX2, MYADM, MYCBP, MYH10, MYH9, MYL6, MYL6B, MYO1G, NACA, NAT14, NDUFA13, NDUFA5, NDUFB4, NDUFB9, NDUFS3, NDUFS8, NEK7, NIPSNAP2, NIT2, NONO, NPM1, NPM3, NRAS, NSF, NTMT1, NTPCR, NUCLEOLIN, NUDCD2, NUDT1, NUDT16L1, NUDT21, NUDT5, NUP35, OCIAD2, OSGEP, OSTC, OTUD4, PABPC4, PABPN1, PAFAH1B3, PARK7, PCBP1, PCMT1, PCNA, PDAP1, PDCD10, PDCD5, PDCD6, PDHB, PDLIM1, PDLIM2, PDXK, PDXP, PEBP1, PEX16, PFDN2, PFN1, PFN2, PGAM5, PGK1, PGLS, PHB1, PHB2, PHGDH, PIK3C2A, PIN1, PITHD1, PKM, PLEKHF1, PLP2, PNP, PPA1, PPA2, PPIA, PPIB, PPIL1, PPP1CA, PPP1CB, PPP6C, PPT1, PRAF2, PRDX1, PRDX2, PRDX3, PRDX4, PRDX5, PRDX6, PRKRA, PRNP, PRPS2, PRSS3, PSMA1, PSMA2, PSMA3, PSMA4, PSMA5, PSMA6, PSMA7, PSMB1, PSMB2, PSMB4, PSMB5, PSMB6, PSMB7, PSMC5, PSMD14, PSMD8, PSMD9, PSME2, PSME3, PSMG1, PTBP1, PTGES3, PTMA, PYCR1, PYCR3, RAB10, RAB14, RAB18, RAB1A, RAB1B, RAB21, RAB35, RAB43, RAB5A, RAB7A, RAB8A, RAB8B, RABGGTB, RAC1, RAC2, RACK1, RALA, RALY, RAN, RANBP1, RAP1A, RAVER1, RBM14, RDH11, REEP5, RFC4, RFC5, RFLNA, RHOA, RHOG, RIT1, RNASEH2A, RNASEH2B, RNASEH2C, RNF114, RNF5, ROGDI, ROMO1, RPIA, RPL10A, RPL11, RPL12, RPL13, RPL14, RPL15, RPL18, RPL18A, RPL19, RPL21, RPL22, RPL23, RPL23A, RPL24, RPL26, RPL26L1, RPL27, RPL27A, RPL28, RPL29, RPL30, RPL31, RPL32, RPL34, RPL35, RPL35A, RPL36, RPL36AL, RPL37, RPL37A, RPL38, RPL4, RPL5, RPL6, RPL7, RPL7A, RPL8, RPL9, RPLP2, RPP30, RPRD1B, RPS11, RPS12, RPS13, RPS14, RPS15, RPS15A, RPS16, RPS17, RPS18, RPS19, RPS2, RPS20, RPS21, RPS23, RPS24, RPS25, RPS27, RPS27L, RPS28, RPS29, RPS3, RPS3A, RPS4X, RPS4Y1, RPS5, RPS6, RPS7, RPS8, RPS9, RPSA, RRAS2, RTCB, RTN4, RTRAF, S100A8, S100A9, SAP18, SARNP, SCAMP2, SCAMP3, SCP2, SEC13, SEC22B, SEC61B, SEC61G, SEH1L, SERBP1, SF3B6, SFN, SFPQ, SFT2D2, SFXN1, SFXN3, SGTA, SH2D1A, SKP1, SLC25A1, SLC25A10, SLC25A11, SLC25A19, SLC25A3, SLC25A5, SLC25A6, SLC39A7, SLC7A5, SLIRP, SNAP23, SNRNP40, SNRPA, SNRPA1, SNRPB2, SNRPD2, SNRPD3, SNRPE, SNRPF, SNU13, SNX3, SPCS2, SPG7, SRM, SRP14, SRP19, SRPRB, SRSF1, SRSF2, SRSF3, SRSF7, SRSF9, SSBP1, SSR1, SSR2, SSR3, SSR4, STMN1, STMN2, STOM, STON2, SUB1, SUGT1, SURF4, SYNCRIP, SYPL1, TAF15, TAGLN2, TALDO1, TBCA, TBCB, TECR, TF, THEM6, THOC6, THOC7, THYN1, TIMCC, TIMM17B, TIMM50, TIPRL, TMED10, TMED3, TMED9, TMEM109, TMEM33, TMEM41B, TMOD3, TMX1, TNPO1, TOLLIP, TOMM22, TPD52, TPD52L2, TPI1, TPM1, TPM3, TPM4, TRA2A, TRA2B, TRAPPC3, TRAPPC5, TRIM21, TRMT112, TSN, TWF1, TXN, TYMS, U2AF1, UBA52, UBAP2L, UBE2M, UBE2V2, UCHL5, UQCRQ, VAPA, VAPB, VDAC1, VDAC2, VDAC3, VIM, VKORC1, VMA22, VPS29, WASL, WDR1, WDR46, WDR82, YIF1B, YWHAB, YWHAE, YWHAG, YWHAH, YWHAQ, YWHAZ, ZC3HAV1L, ZNF638
Column: cir-21-1072_supplementary_data_4_supps4.xlsx-Ras_binding_proteins-Gene_names
Caption: Click here for additional data file

Paper: PMC9716252
